Source: Rummagene, which extracts columns of genes from supplementary tables. Genes are given as human symbols even where the study used another organism, and not in the table's order.

Genes (10): ALB FN1 INS MMP3 MMP9 PLG SERPINE1 SPP1 TIMP1 VWF
Column: main.nxml--Hub_genes
Caption: to a score, which indicates the number of gene interactions in the PPI network. **Table 2**  10 HUB genes and their scoresALBFN1TIMP1PLGVWFSERPINE1MMP9INSSPP1MMP3

Paper: PMC8937610
